Source: Rummagene, which extracts columns of genes from supplementary tables. Genes are given as human symbols even where the study used another organism, and not in the table's order.

Genes (12): BTN2A2 CHRD HSD3B1 KANSL1L MAS1L NLRP9 NR1D1 PCSK6 PPAN-P2RY11 RTN3 SNTB2 TTN
Column: fnins-12-00209.nxml--Top_gene
Caption: compare results from all approaches to identify the genes with most consistent results (Table **8**)  Most frequent genes, within p-value threshold category, across the different gene-based family-based methods tested*CHRDCLCN2MAS1LPTK2BCPAMD8NLRP9HDLBP

Genes (7): CHRD CLCN2 CPAMD8 HDLBP MAS1L NLRP9 PTK2B
Column: fnins-12-00209.nxml--gene

Paper: PMC5893779
